Paper: PMC5400772
Gene lists read by software from the paper's tables and supplementary files (Rummagene). Names were converted to human gene symbols, whatever the organism studied; row order is not kept.

Column: 13321_2017_214_MOESM1_ESM.txt--Gene_Symbol
Caption: clinical and pre-clinical drug candidates were identified using a variety of sources, e.g. ChEMBL [**1**]  Additional file 1. Manually curated set of 130 compound–target interaction pairs annotated with the earliest patent and publication
Genes (82): ABL1 ADORA2A AGTR1 AKT1 ALK APCS AR AURKA AVPR2 BRAF CASP8 CCKBR CCR2 CCR5 CDK1 CDK4 CETP COMT DGAT1 DPP4 DRD1 DRD2 EDNRA EGFR ESR1 F10 F2 FFAR1 FLT1 FLT3 GHSR GRIA1 GRIN2B GRM5 GSK3B HDAC1 HDAC6 HRH1 HRH3 HTR1A HTR2A HTR4 HTR6 JAK1 JAK2 JAK3 JUN KDR KIT LCK MAP2K1 MAP3K11 MAPK14 MET MLNR MTNR1A NR3C2 OPRD1 OPRM1 OXTR P2RY12 PARP1 PDE10A PDE4A PDGFRA PDGFRB PIK3CA PIK3CD PLK1 PPARG PTGDR2 PTGS2 RAF1 S1PR1 SIGMAR1 SLC5A2 SLC6A2 SMO SYK TACR1 TGFBR1 THRB
